Paper: PMC10556104
Gene lists read by software from the paper's tables and supplementary files (Rummagene). Names were converted to human gene symbols, whatever the organism studied; row order is not kept.

Column: 41467_2023_41979_MOESM6_ESM.xlsx-ancestry-hgnc_symbol
Caption: were identified between the groups (Supplementary Fig 4, Supplementary Table 4 & Supplementary Data **3**)  Supplementary Data 3
Genes (17): C16orf54 SPTB IL18 FGFBP1 DCAF12 CRYGN ASAP2 LBP CSTA TNFSF8 ADGRE1 MNDA MBOAT4 ZNF841 COMP TGM1 WDR26

Column: 41467_2023_41979_MOESM4_ESM.xlsx-all_stages-ensembl_gene_id; 41467_2023_41979_MOESM4_ESM.xlsx-all_stages-hgnc_symbol
Caption: on endometrial gene expression, an additional n = 87 Illumina microarray endometrial samples from GSE**1**  Supplementary Data 1
Genes (203): CFAP90 ZNF677 NWD1 SKIDA1 SAT1 FAM181A FOXP1 MYCT1 C3orf70 CIMIP1 TGFBR3 AQP1 UBE2E2 ENKUR TMEM51 CYP24A1 MT1F FLI1 CFAP161 CFAP45 RNF38 HLF MAK SLIT3 CPQ LRRIQ1 MOGAT1 SERPINA6 CLEC3B THBS1 CCNI SLC10A6 TEKT1 PDZK1IP1 LBP ZBBX TCF15 GRAMD2A RSPH4A GSPT2 SCGB1D4 DEMA1 BANK1 VEZF1 TRIM55 CFAP73 GAD1 NR3C1 AHNAK CFAP300 ZNF385D ROPN1L CFAP43 PRAME DNAI1 PZP SNTN SGCE CACNA2D4 AGR3 ZBTB5 PPIL6 IFI27 ADRA2A AEN PPM1J AKAP14 AGBL2 DYM SNRNP200 SCN4B ZNF549 PLAG1 ZNF106 SERTAD4 PHF20 FRMPD2 FAM3B LRP2BP LRRC71 SPAG8 TCEAL2 ZSWIM5 DTHD1 CD93 DIPK2B FGL1 ETS1 ZNF706 MEF2C LSAMP TSNAXIP1 MCTP2 MID2 RSPH1 SPRY3 CHST5 ABRACL TSPYL5 SNCA CNR1 USP31 CYP1B1 CFAP144 SELP CAPSL LMO7 ARMCX1 SFRP1 MTMR7 GSTA3 CFAP107 FANK1 PDXK TIGD7 DRC2 FAM110B EFHB PSAT1 MEIG1 CFAP77 NXF3 CRISP2 PON3 MS4A8 SPATA18 MT1G FOXJ1 STOML3 KCNH1 CIMAP3 CFAP52 KLHL4 MUC13 UBE2R2 EPHA10 KLF11 MORN5 ZIK1 HHEX CDKN2A ZDHHC11 NEFH MAP10 DNAI7 ITGA10 PPP2R5A PGAP4 PAMR1 CFAP221 PTCHD4 CFAP157 DYNLRB2 TTC29 PDE2A PCDH8 DPYSL3 SLAIN1 ZNF518B BRINP1 FHL5 CDH23 RNF183 DNAAF1 DNAAF6 GPC3 ABCB4 MAP3K19 LPCAT2 EFHD1 EN2 FBXO15 POU2AF3 RIC3 UTRN ZNF454 CYYR1 SLC47A2 KIF1B CFAP263 AOX1 BTRC XK ERG ANG COX4I2 SYNM CAVIN2 TSPAN7 NR3C2 WDR49 C1orf53 LSM11 LRRC46 MCU PTGER3 ASXL3 MPZ ADGRF5 ITPR2 NECAB3 OSBPL1A TJP1

Column: 41467_2023_41979_MOESM4_ESM.xlsx-secretory-ensembl_gene_id; 41467_2023_41979_MOESM4_ESM.xlsx-secretory-hgnc_symbol
Caption: on endometrial gene expression, an additional n = 87 Illumina microarray endometrial samples from GSE**1**  Supplementary Data 1
Genes (216): TDRD9 ANKUB1 LRCH1 NUAK1 DNAI7 MAGEL2 WDR38 GIMAP6 ST3GAL6 CDH4 CIMAP3 CHI3L2 BCAN C7orf57 DNAI2 PDLIM3 AGBL2 IGSF1 TMEM51 MAP3K19 SEMA6B CFAP144 SYNM ZNF677 FNDC1 CD93 PNCK TTC29 SHE LPCAT2 GRM5 JAM2 TSPAN7 TEX10 MORN5 SELP AKAP14 TRIM55 EN2 KATNAL2 CDH23 RSPH4A AQP1 CYP1B1 ADGB PSAT1 TUBA4B FLI1 AGR3 CFAP52 CAVIN2 SPAG8 FOXS1 NXF3 AMN TEKT1 DNAI3 LSAMP PARPBP SLIT3 OLFM4 TCF21 DRC2 GIMAP1 NPY1R DPYSL3 INTS6 CHST5 PDE3A PDE1C LBP ZNF385D S1PR1 LRRIQ1 BMX SPMIP6 COL16A1 ZBBX BCAT1 DIPK2B KIF19 NLGN3 MEF2C EVC COL12A1 PRAME APOBEC4 C6orf118 NXPH3 EPSTI1 PRRX2 CDHR1 CFAP221 VWF SPATA17 PCDH12 PDGFB GPR162 ENKUR CHPF DCLK1 BCHE C11orf16 PIEZO2 UTRN IFI27 DYNLRB2 PTPN18 CFAP90 GAMT VIPR1 PAMR1 CAPSL MYCT1 CFAP45 CFAP43 CFAP73 UBE2E2 FAM20A CD34 ODAD2 ROBO4 MS4A8 SPATA18 NME9 FMNL3 CHORDC1 ITPK1 PTX3 TEK TMEM130 MATN2 NEXMIF SLC7A3 ERG CARD10 ITPKB ROPN1L CFAP299 CFAP95 PARP9 FRMPD4 CFAP157 NDUFAF7 POPDC2 DNAH3 FAM81B OMG DNAI1 CDH5 MTMR7 CIMIP1 ASPNAT EGFL7 FHL5 ABCB4 SLC47A2 WDR49 SRL FGL1 TEKT2 RSPH1 RTN4RL2 KLHL4 PLVAP THBS1 EPB41L5 GPC3 SPEF1 ENOX1 PIK3C2G CFAP161 TNN CFAP100 SNTN DCDC2B NCKAP5 NECAB3 CEP83 CFAP107 NR3C2 TP53AIP1 TSPYL5 PRMT3 CIMIP2B PLAAT2 IFI44L DNAAF6 MROH9 CFAP263 RNF167 RPGR TGFBR3 SH2B3 ARHGAP20 NEK10 NEK5 TIE1 GSTA3 GIMAP7 STAR PDE2A ARHGAP31 DNAAF1 SNCG GJB7 C6 IQUB TBXAS1 RSPH10B2 FRZB LMNTD1 SEMA3A FZD4 ADGRF5 EPHB1
